Source: Rummagene, which extracts columns of genes from supplementary tables. Genes are given as human symbols even where the study used another organism, and not in the table's order.

Genes (10): ATP5PF F10 F11 F12 F2 F3 F5 F7 F8 F9
Column: 12652_2021_Article_3183.nxml--F
Caption: eight other state-of-the-art algorithms on CEC 2015 benchmark test problems are presented in Table **10**  Comparison of performance result of e-SOSBSA of error function value of CEC2015 test functions with different state of the art SOS variants, PSO variant and DE variant with dimension = 10 (30 ps, D*10,000 Fes, 51 runs)F1F2F3F4F5F6F7F8F9F10F11F12F13F14F15

Paper: PMC8036246
